Paper: PMC3125344
Gene lists read by software from the paper's tables and supplementary files (Rummagene). Names were converted to human gene symbols, whatever the organism studied; row order is not kept.

Column: 1756-0500-4-160.nxml--Gene_Symbol
Caption: mouse cells lack global genomic DNA repair, they do exhibit proficient transcription-coupled DNA repair [**2**]  Identification of up regulated genes identified in E1A expressing quiescent cells and required for DNA repair, checkpoint controls, and the DNA damage responseATMBLMBRCA1BRCA2CHEK1 CDC7DDB2EME1FANCD2FEN1H2AFXLIG1MLH1MRE11AMSH2MSH6NBNPARP2PCNAPMS2POLD1POLH PSMC3IPPTTG1 RAD18RAD50RAD51RAD51AP1RAD54LRPA1RAD9ARECQLRNF8UNGSMC4L1 SMC5L1TRIP13 XRCC6Gene SymbolCHEK1HUS1MBD4MEN1PMLTOP2ATP53XRCC6CDT1CHEK1 HUS1MTBP
Genes (38): MBD4, MRE11, PCNA, TOP2A, H2AX, RPA1, POLD1, PML, BRCA2, MSH6, FEN1, BLM, TP53, RAD54L, UNG, RECQL, CDT1, MSH2, MEN1, ATM, RNF8, DDB2, RAD51AP1, MTBP, EME1, XRCC6, MLH1, RAD51, RAD50, CHEK1, NBN, FANCD2, RAD9A, PMS2, BRCA1, HUS1, LIG1, PARP2
